Paper: PMC9759758 (part 1 of 2)
Gene lists read by software from the paper's tables and supplementary files (Rummagene). Names were converted to human gene symbols, whatever the organism studied; row order is not kept.

Column: CAC2-42-1407-s002.xlsx-Supplementary_Table_2-Unnamed_7
Caption: columnar cell markers MUC5AC and MUC5B (Figure 1A, B, Supplementary Figure S2A, Supplementary Table **S1**)  Supporting Information  Click here for additional data file
Genes (1587): A2ML1, ABHD11, ABHD17C, ACAA1, ACADVL, ACAP2, ACKR3, ACSL4, ACTB, ACTG1, ACTL6A, ACTN4, ACTR3, ACY3, ADAM9, ADAR, ADIRF, ADK, AGL, AGR2, AGR3, AGRN, AHI1, AHNAK, AHNAK2, AHR, AIG1, AIM2, AK1, AKAP19, AKAP9, AKR1A1, ALDH2, ALDOA, ALOX5, AMOTL2, ANAPC16, ANGPTL4, ANKRD36B, ANLN, ANP32B, ANP32E, ANTKMT, ANXA1, ANXA4, ANXA5, AOC1, AOPEP, AP2M1, APLP2, APOL6, APP, AQP3, AQP5, ARF4, ARF6, ARFGAP3, ARFGEF3, ARG2, ARHGAP11A, ARL1, ARL4A, ARL4D, ARL6IP1, ARL6IP5, ARLN, ARMCX3, ARPC1B, ARPC5, ARPP19, ARRDC3, ARSD, ASAH1, ASCC3, ASH1L, ASPH, ASPM, ASRGL1, ATAD2, ATAD5, ATF3, ATG12, ATOSA, ATP11B, ATP13A3, ATP1B3, ATP2A2, ATP5F1B, ATP5MC1, ATP5MC3, ATP5ME, ATP5MF, ATP5MG, ATP5MJ, ATP5PF, ATP5PO, ATP6V0B, ATP6V0C, ATP6V0E1, ATP6V1G1, ATRX, B2M, B3GNT5, B4GALT1, B4GALT5, BACE2, BACH1, BAIAP2L2, BANF1, BARD1, BASP1, BAX, BBC3, BCAP31, BCL11A, BCL2L1, BCL2L15, BEX3, BEX4, BHLHE40, BHLHE41, BICD2, BIRC5, BLVRB, BMAL2, BMERB1, BMP7, BMPR1B, BNC1, BNIP3, BORCS7, BPIFB1, BRCA2, BRD7, BRI3, BRK1, BTF3L4, BTG1, BTG2, BTG3, BUB3, BZW1, C11orf96, C12orf75, C1R, C1orf122, C1orf21, C1orf56, C2, C3, C4BPA, C6orf132, C6orf15, C6orf62, C9orf152, CA12, CA2, CA8, CACYBP, CADM1, CALCOCO2, CALD1, CALM1, CALM2, CALML3, CALML4, CALML5, CALR, CAMK2N1, CAPN13, CAPRIN1, CAPS, CAPZA1, CARHSP1, CASP4, CAST, CAT, CAV1, CAVIN1, CAVIN3, CBR1, CBX3, CCDC107, CCDC186, CCDC34, CCL20, CCN1, CCN2, CCNA1, CCNB1, CCNB2, CCND1, CCNG1, CCNI, CCNO, CCPG1, CCT5, CD151, CD164, CD24, CD2AP, CD47, CD55, CD59, CD63, CD74, CD81, CD82, CD9, CDA, CDC20, CDC42, CDC42EP5, CDH3, CDK4, CDKN1A, CDKN2A, CDKN2B, CDKN2C, CDKN3, CDV3, CEACAM1, CEBPB, CENPF, CENPK, CENPN, CENPW, CEP55, CERS3, CFAP36, CFB, CFD, CFDP1, CFH, CFI, CFTR, CHCHD2, CHD3, CHMP1B, CHMP4B, CHMP5, CHPF, CHPT1, CHST6, CIMAP3, CIRBP, CITED2, CITED4, CKAP2, CKS1B, CKS2, CLCA2, CLCA4, CLDN1, CLDN10, CLDN3, CLDN4, CLDND1, CLEC2B, CLIC3, CLIC6, CLIP1, CLSPN, CLTB, CLU, CMIP, CMSS1, CMTM6, CMTM7, CMTM8, CNDP2, CNFN, CNIH4, CNN3, CNOT1, CNOT7, CNPY2, COL18A1, COL1A2, COL6A1, COL6A2, COL7A1, COL9A2, COMMD1, COMMD2, COMMD6, COPS9, COX14, COX6A1, COX6C, COX7B, COX8A, CP, CPD, CRABP2, CREB3L1, CRIP1, CRIP2, CRISP3, CRYBG3, CSE1L, CSGALNACT1, CSNK1A1, CSRP2, CST3, CSTA, CSTB, CTR9, CTSB, CTSD, CTSL, CTSS, CTSV, CTSZ, CUTA, CWC15, CXADR, CXCL1, CXCL10, CXCL14, CXCL17, CXCL2, CXCL3, CXCL5, CXCL6, CXCL8, CYB561D2, CYB5A, CYB5R3, CYBA, CYP24A1, CYSTM1, DAD1, DAP, DBI, DCTN3, DCUN1D1, DDIT4L, DDRGK1, DDX21, DDX27, DDX39A, DDX3X, DDX46, DDX6, DDX60, DEFB1, DEK, DENND2C, DENR, DEPTOR, DGKH, DHCR24, DHFR, DHX36, DIPK2A, DKC1, DMBT1, DMKN, DNAJA1, DNAJB1, DNAJB11, DNAJB6, DNAJB9, DNAJC1, DNAJC10, DNAJC12, DNAJC15, DNAJC8, DNALI1, DNMT1, DPM1, DPP7, DPY30, DSC2, DSC3, DSG3, DSP, DST, DSTN, DTX3L, DTX4, DUOX2, DUSP1, DUSP23, DUSP4, DUSP6, DUT, DYNC2I1, DYNLT1, EBP, ECE1, ECHDC1, ECM1, ECT2, EEF1A1, EEF1D, EGLN3, EGR1, EID1, EIF1AX, EIF2AK2, EIF2S2, EIF2S3, EIF3A, EIF3J, EIF3K, EIF3M, EIF4A2, EIF4EBP1, EIF4G1, EIF4G2, EIF5A, EIF6, ELAPOR1, ELK3, ELK4, ELOC, EMP1, EMP2, EMX2, ENAH, ENO1, EPCAM, EPHA2, EPHX1, EPHX3, EPRS1, EPS8, EPSTI1, ERGIC1, ERLEC1, ERN2, ERP29, ESF1, ESPN, ESR1, ESRP1, ETS2, ETV6, EZH2, EZR, F11R, F3, FAAP20, FABP5, FAM111B, FAM120A, FAM13A, FAM162A, FAM20A, FAM3C, FAM3D, FARP1, FAT2, FBL, FBLN1, FBP1, FBXO32, FCGBP, FCGRT, FDFT1, FDX1, FDXR, FEM1B, FERMT1, FGB, FGFBP1, FGFR3, FHL2, FIS1, FKBP2, FLYWCH2, FMR1, FNDC3A, FOLR1, FOS, FOSB, FOXC1, FOXQ1, FSAF1, FSCN1, FTH1, FTL, FUCA1, FXR1, FXYD3, FXYD5, FYTTD1, FZD10, G3BP1, GAA, GABARAP, GABRP, GADD45A, GADD45B, GADD45G, GALNT3, GALNT6, GALNT7, GART, GBP1, GBP2, GBP4, GBP6, GCC2, GCHFR, GCNT3, GDF15, GFM1, GFPT1, GGCT, GGH, GGT1, GINS2, GJA1, GJB2, GLO1, GLRX, GLTP, GLUL, GLYATL2, GMDS, GMNN, GMPS, GNA15, GNB4, GNG12, GNL3L, GOLGA4, GOLIM4, GOLM1, GOLM2, GOT1, GPCPD1, GPD2, GPNMB, GPR15LG, GPR87, GPRC5A, GPRC5C, GPX1, GPX3, GPX4, GPX8, GRB7, GRHL1, GSN, GSTK1, GSTM3, GTF2H3, GTF3C6, H1-10, H1-2, H2AZ1, H2BC12, H2BC5, H4C3, HDLBP, HEBP2, HELLS, HERC6, HERPUD1, HES1, HEXIM1, HILPDA, HK2, HLA-A, HLA-B, HLA-DMA, HLA-DMB, HLA-DRB5, HLA-E, HLA-F, HLTF, HMGA1, HMGB1, HMGB2, HMGCS1, HMGN1, HMGN2, HNMT, HNRNPA2B1, HNRNPA3, HNRNPAB, HNRNPC, HNRNPD, HNRNPF, HNRNPH1, HNRNPH3, HNRNPK, HNRNPM, HNRNPR, HNRNPU, HNRNPUL1, HOXB2, HOXB3, HOXB4, HP, HP1BP3, HSD17B10, HSD17B2, HSP90AA1, HSP90AB1, HSP90B1, HSPA1A, HSPA5, HSPB1, HSPD1, HSPG2, HSPH1, HTATSF1, HUWE1, HYAL2, IARS1, ICA1, ICAM1, ID1, ID2, ID4, IDO1, IER2, IER3, IER5L, IFI16, IFI27, IFI27L2, IFI30, IFI44, IFI44L, IFIH1, IFIT3, IFITM1, IFITM2, IFITM3, IFT22, IGFBP2, IGFBP3, IGFBP4, IGFBP6, IGFBP7, IGSF3, IK, IL19, IL1R1, IL1RAP, IL1RN, IL20RA, IL20RB, IL32, IL4I1, IL6ST, INPP1, INSR, IQGAP2, IRAK3, IRF1, IRF6, IRF7, ISCU, ISG15, ITGA2, ITGA6, ITGB3BP, ITGB8, ITM2B, ITM2C, ITPKC, JAG1, JPT1, JUN, JUND, JUP, KCNJ2, KCNN4, KCNQ1, KCTD9, KDELR1, KDELR3, KHDRBS1, KIF11, KIF13B, KIF20B, KIF2A, KIF9, KLF2, KLF3, KLF4, KLF5, KLF6, KLHDC7B, KLHL24, KLK10, KLK11, KLK13, KLK8, KNL1, KPNA2, KPNA4, KPNB1, KRT13, KRT14, KRT15, KRT16, KRT17, KRT18, KRT23, KRT5, KRT6A, KRT6B, KRT6C, KRT7, KRT8, KYNU, LAMP3, LAMTOR1, LAMTOR4, LAP3, LAPTM4A, LAPTM4B, LARP6, LARS1, LBR, LCN2, LDAF1, LDHB, LDLRAD1, LGALS3, LGALS3BP, LGALS7B, LITAF, LLGL2, LMAN1, LMAN2, LMNB1, LMO2, LMO4, LPAR6, LPP, LRATD1, LRP10, LRPAP1, LRRC58, LSM5, LSP1, LTF, LUC7L3, LY6D, LY6E, LY6K, LYN, LYNX1, LYPD3, LYPLA1, LYSET, MAD2L1, MAF, MAFF, MAGED1, MAGOH, MAGT1, MALL, MANF, MAP1LC3A, MAP2K6, MAP3K13, MAP9, MAPK6, MARCKS, MARCKSL1, MAST4, MAT2B, MATR3, MBIP, MBNL1, MCFD2, MCM2, MCM3, MCM4, MCM5, MCM6, MCM7, MCTS1, MCUB, MDM2, MED14, MED21, MED24, MED4, MEIS1, MEIS2, MET, METRNL, MFN1, MGLL, MGST1, MIA, MIA2, MIA3, MICOS10, MIEN1, MIF, MIMS2, MISP, MKI67, MLEC, MLPH, MMEL1, MMP7, MOAP1, MORC3, MORC4, MORF4L2, MORN2, MPG, MPST, MPZL2, MRFAP1, MRPL33, MRPL40, MRPL43, MRPL47, MRPS22, MSLN, MSMO1, MSN, MSX1, MT-ATP8, MT-CO1, MT-CYB, MT-ND1, MT-ND3, MT-ND6, MT1E, MT1G, MT1X, MT2A, MTA1, MUC1, MUC16, MUC20, MUC4, MUC5AC, MUC5B, MUC6, MX1, MX2, MXD1, MXRA5, MYADM, MYC, MYCBP2, MYDGF, MYL12A, MYL12B, MYNN, MYO1B, MYO5C, MZB1, MZT1, N4BP1, NAA20, NAA50, NANS, NAP1L1, NAP1L4, NASP, NCCRP1, NCEH1, NCK1, NCOA3, NDFIP2, NDRG1, NDUFA1, NDUFA11, NDUFA5, NDUFAF3, NDUFAF8, NDUFB1, NDUFB11, NDUFB2, NDUFB4, NDUFB5, NDUFB6, NDUFB8, NDUFB9, NDUFS7, NDUFV2, NECTIN1, NECTIN2, NECTIN4, NEK6, NEXN, NFE2L2, NFIB, NFKBIA, NFU1, NHERF1, NHERF2, NHP2, NICOL1, NIFK, NINJ1, NME3, NME4, NME5, NMI, NMT1, NMU, NNMT, NONO, NOP53, NOP56, NOTCH2, NPDC1, NPEPPS, NPM1, NPTN, NR2F2, NR2F6, NR4A1, NRARP, NRP2, NSA2, NSRP1, NT5C3A, NT5E, NTS, NUCB2, NUCKS1, NUCLEOLIN, NUDT1, NUFIP2, NUPR1, NUSAP1, OAS1, OAS2, OAS3, OASL, OCIAD1, OPA1, OPTN, OST4, OSTF1, P2RY1, P3H2, P4HB, P4HTM, PA2G4, PAK2, PAM, PARP1, PARP14, PARP9, PAX2, PAX8, PBK, PCBD1, PCBP2, PCDH7, PCLAF, PCMTD1, PDCD10, PDCD4, PDHA1, PDZD8, PDZK1IP1, PEBP1, PECAM1, PER2, PER3, PERP, PFDN2, PFDN5, PFKP, PFN1, PGCKA1, PGD, PHACTR4, PHF6, PHGDH, PHLDA1, PHLDA3, PHPT1, PI3, PIGH, PIGP, PIGR, PIGX, PIK3R1, PIM1, PIM3, PIP, PITX1, PKDCC, PKM, PKP1, PKP3, PLAAT3, PLAAT4, PLAT, PLAU, PLAUR, PLBD1, PLD3, PLEKHS1, PLIN3, PLK2, PLOD2, PLP2, PLPP2, PLPP5, PLS3, PLSCR1, PLXNB1, PLXNB2, PMAIP1, PMEPA1, PML, PNKD, POLD3, POLD4, POLE3, POLR1D, POLR2G, POMP, PON2, POR, PPCS, PPIA, PPIH, PPL, PPP1CC, PPP1R12A, PPP2CA, PPP2R2A, PRC1, PRDM1, PRDX5, PRELID3B, PRKCI, PRKDC, PRNP, PROM1, PRPF38B, PRPF6, PRPS2, PRR15, PRRC2C, PRRG4, PRSS22, PRSS8, PRXL2A, PRXL2B, PSAP, PSAT1, PSCA, PSIP1, PSMA1, PSMA2, PSMA4, PSMA6, PSMA7, PSMB2, PSMB7, PSMB8, PSMB9, PSMC6, PSMD10, PSMD2, PSMD7, PSME1, PSME2, PSTPIP2, PTBP3, PTGES, PTGES3, PTGS2, PTMS, PTN, PTPN1, PTPN13, PTPRU, PTPRZ1, PTTG1, PTTG1IP, PUM3, PYCARD, QPRT, QSER1, QSOX1, RAB10, RAB14, RAB22A, RAB24, RAB27B, RAB7A, RAB9A, RABAC1, RAC1, RAD21, RAD23A, RAI14, RALGAPA2, RAMP1, RAN, RANBP1, RAP2B, RAPGEFL1, RARRES1, RARRES2, RASD1, RASSF7, RB1, RBBP4, RBBP8, RBM3, RBM8A, RBMX, RDX, REEP3, REEP5, RFC4, RGCC, RGS1, RHBDD2, RHCG, RHOB, RHOBTB3, RHOC, RHOQ, RHOV, RIF1, RIGI, RILPL2, RIMKLB, RIOK3, RNASE1, RNASEH2A, RNASET2, RND3, RNF13, RNF145, RNF168, RNF169, RNF213, RNF39, RPA1, RPA2, RPL14, RPL15, RPL22L1, RPL24, RPL27, RPL29, RPL3, RPL35, RPL35A, RPL36, RPL36A, RPL36AL, RPL37, RPL38, RPL39, RPL4, RPL41, RPL6, RPLP2, RPS10, RPS12, RPS15A, RPS17, RPS19, RPS19BP1, RPS2, RPS21, RPS26, RPS27, RPS27L, RPS28, RPS29, RPS6, RPS6KA3, RPS8, RPS9, RRM1, RRM2B, RRP15, RSAD2, RSPH1, RSRC1, RSRC2, RUNX3, RUVBL1, S100A10, S100A11, S100A12, S100A13, S100A14, S100A16, S100A2, S100A4, S100A6, S100A7, S100A8, S100A9, SAA1, SAA2, SACK1A, SACK1B, SAMD9, SAMD9L, SAMHD1, SARAF, SAT2, SBSPON, SCAND1, SCCPDH, SCD, SCEL, SCGB2A1, SCNN1B, SCP2, SCPEP1, SDC1, SDC4, SDCCAG8, SDF2L1, SEC11C, SEC14L1, SECTM1, SEL1L3, SELENBP1, SELENOH, SELENOM, SELENOP, SELENOW, SEMA3B, SEMA4B, SENP5, SERBP1, SERF2, SERINC2, SERP1, SERPINA1, SERPINB13, SERPINB4, SERPINB5, SERPINB6, SERTAD1, SERTAD2, SESN3, SET, SETX, SFN, SFPQ, SFT2D1, SFTA2, SGMS1, SGMS2, SGSM3, SH3BGRL, SH3BGRL3, SH3BP2, SH3BP5, SH3GLB1, SIK1, SIX1, SKA2, SKIL, SLBP, SLC12A6, SLC16A3, SLC1A5, SLC25A29, SLC25A3, SLC25A5, SLC26A4, SLC2A1, SLC31A1, SLC34A2, SLC39A7, SLC39A8, SLC40A1, SLC44A1, SLC44A4, SLC4A11, SLC4A7, SLC5A1, SLC5A5, SLC5A8, SLC6A20, SLC6A6, SLC6A8, SLC71A2, SLC75A1, SLIRP, SLK, SLPI, SLURP1, SMC1A, SMC1B, SMC2, SMC3, SMC4, SMDT1, SMIM1, SMIM14, SMS, SMU1, SNRPA1, SNRPB, SNRPB2, SNRPD1, SNRPD2, SNRPE, SNRPF, SNRPG, SNTB2, SNU13, SOD1, SOD2, SORL1, SOX15, SOX17, SOX2, SOX4, SPAG1, SPAG16, SPATA18, SPCS1, SPDEF, SPEN, SPINK5, SPINT1, SPINT2, SPRR1A, SPRR1B, SPRR2A, SPRR2D, SPRR2E, SPRR3, SPRY1, SPSB3, SQLE, SRD5A3, SREBF1, SREK1IP1, SRGN, SRI, SRPRA, SRRM1, SRRM2, SRSF10, SRSF2, SRSF3, SRSF4, SRSF7, SSR2, SSR4, SSRP1, ST6GAL1, ST6GALNAC1, STAG2, STARD10, STAT1, STAT3, STC1, STEAP1, STEAP3, STK24, STMN1, STOML2, STON2, STRA6, STX18, STXBP6, SUMF2, SUMO1, SUMO2, SUPT16H, SUZ12, SVIL, SYNGR2, SYTL1, TACSTD2, TAF7, TAOK3, TAP1, TAP2, TAPBP, TARDBP, TARS1, TBCA, TBL1XR1, TC2N, TCEA1, TCEAL3, TCEAL9, TCF4, TCIM, TCN1, TCN2, TECR, TESC, TEX264, TEX9, TFAP2A, TFAP2C, TFDP1, TFF1, TFF3, TFPI2, TFPT, TFRC, TGFBR2, TGOLN2, THOC2, THRAP3, THSD4, TIAM1, TIMP1, TJP2, TK1, TLE5, TM4SF1, TM7SF2, TM9SF3, TMA16, TMA7, TMBIM4, TMC4, TMC5, TMED10, TMED3, TMED4, TMED9, TMEM125, TMEM139, TMEM141, TMEM14B, TMEM14C, TMEM165, TMEM176A, TMEM176B, TMEM179B, TMEM181, TMEM205, TMEM219, TMEM238, TMEM265, TMEM40, TMEM41A, TMEM59, TMEM98, TMF1, TMOD3, TMPO, TMPRSS11A, TMPRSS11D, TMPRSS11E, TMPRSS2, TMSB10, TMX4, TNFRSF12A, TNFRSF14, TNFRSF18, TNFSF10, TNFSF9, TOB1, TOMM5, TOP2A, TOPBP1, TOPORS, TOX3, TP53BP2, TP53I3, TP63, TPBG, TPM1, TPM2, TPM3, TPM4, TPR, TPT1, TPX2, TRA2B, TRAPPC5, TRIAP1, TRIM16, TRIM2, TRIM29, TRIM59, TSC22D1, TSC22D2, TSPAN1, TSPAN12, TSPAN13, TSPAN3, TSPAN6, TST, TTC14, TTC3, TTF1, TUBA1A, TUBA1B, TUBA1C, TUBB, TUSC2, TXN, TXNDC17, TXNRD1, TYMP, U2SURP, UBA1, UBA52, UBA6, UBAC1, UBB, UBE2A, UBE2L6, UBE2S, UBE2T, UBXN7, UCHL3, UCP2, UFC1, UGCG, UHMK1, UNC93B1, UPF3B, UQCRH, USP1, UTP11, VAMP5, VAMP8, VBP1, VCP, VDAC1, VDAC2, VGLL4, VIM, VMA21, VMO1, VMP1, VPS13C, VSIG2, VSNL1, VWA1, WARS1, WASF2, WDR45B, WDR76, WFDC2, WLS, XAF1, XBP1, XIAP, XPC, XPO1, XRN1, YBX1, YBX3, YIPF3, YOD1, YPEL5, YTHDC1, YWHAB, YWHAE, YWHAG, YWHAZ, ZCCHC10, ZDHHC13, ZFAND5, ZFHX3, ZFP36L1, ZFP36L2, ZG16B, ZHX1, ZMAT3, ZNF185, ZNF207, ZNF428, ZNF503, ZNF595, ZNHIT1, ZRANB2

Column: CAC2-42-1407-s002.xlsx-Supplementary_Table_3-Supplementary_Table_3_Differentially_expressed_genes_of_macrophage_subclusters; CAC2-42-1407-s002.xlsx-Supplementary_Table_3-Unnamed_7
Caption: columnar cell markers MUC5AC and MUC5B (Figure 1A, B, Supplementary Figure S2A, Supplementary Table **S1**)  Supporting Information  Click here for additional data file
Genes (2037): A2M, ABCA1, ABCE1, ABCG1, ABHD12, ABI3, ABL2, ACAT1, ACAT2, ACOT7, ACP1, ACP2, ACP5, ACSL1, ACTB, ACTG1, ACTN1, ACTN4, ACTR3, ADA2, ADAM10, ADAM19, ADAM8, ADAM9, ADAP2, ADAR, ADGRE2, ADGRE5, ADISSP, ADM, ADORA3, ADPGK, AFDN, AGFG1, AGTRAP, AIF1, AK2, AK4, AKAP9, AKR1A1, AKR1B1, ALCAM, ALDH16A1, ALDH2, ALDOA, ALG5, ALOX5AP, ALYREF, AMPD2, AMPD3, ANAPC11, ANAPC5, ANKRD11, ANKRD22, ANKRD44, ANLN, ANP32A, ANP32B, ANP32E, ANPEP, ANXA1, ANXA2, ANXA5, ANXA6, ANXA7, AOAH, AP1S2, AP2S1, APBB1IP, APEX1, APLP2, APOBEC3A, APOC1, APOE, APOL6, APPL1, APRT, AQP9, ARAP1, AREG, ARF6, ARGLU1, ARHGAP11A, ARHGAP18, ARHGAP26, ARHGAP5, ARHGDIB, ARID4B, ARID5B, ARL4A, ARL4C, ARL6IP1, ARL6IP5, ARLN, ARPC1B, ARPC2, ARPC5L, ARRB2, ARRDC3, ASAH1, ASAP1, ASF1B, ASH1L, ASPM, ATAD2, ATAD2B, ATAD5, ATF3, ATF5, ATIC, ATOX1, ATP11C, ATP13A3, ATP1B1, ATP1B3, ATP2B1, ATP2C1, ATP5F1A, ATP5F1B, ATP5F1C, ATP5F1E, ATP5IF1, ATP5MC1, ATP5MC2, ATP5MC3, ATP5ME, ATP5MF, ATP5MG, ATP5MJ, ATP5PF, ATP5PO, ATP6AP2, ATP6V0A1, ATP6V0A2, ATP6V0B, ATP6V0C, ATP6V1B2, ATP6V1C1, ATP6V1F, ATRX, AURKA, AURKB, AXL, AZI2, B2M, B4GALT5, BACH1, BANF1, BARD1, BASP1, BATF3, BAZ1B, BBLN, BBX, BCAP31, BCAT1, BCL11A, BCL2A1, BCL2L11, BCL3, BCLAF1, BET1, BHLHE40, BHLHE41, BID, BIRC3, BIRC5, BLM, BLTP3A, BLVRB, BNIP3, BNIP3L, BOLA3, BPTF, BRCA1, BRCA2, BRI3, BST2, BTF3, BTF3L4, BTG1, BTG2, BTG3, BUB1, BUB1B, BUB3, BZW1, BZW2, C11orf58, C12orf75, C1QA, C1QB, C1QBP, C1QC, C1orf122, C1orf162, C1orf21, C1orf54, C1orf56, C2, C21orf58, C3, C3AR1, C5AR1, C6orf62, C9orf72, CA2, CACYBP, CALCRL, CALHM6, CALM1, CALM2, CALM3, CALR, CALU, CAMK1, CAMK2D, CANX, CAP1, CAPG, CAPZA2, CAPZB, CARD16, CARHSP1, CASP1, CASP4, CBFA2T3, CBR1, CBR3, CBX3, CBX5, CBX6, CCAR1, CCDC167, CCDC47, CCDC50, CCDC69, CCDC85B, CCDC88A, CCL2, CCL20, CCL3, CCL4, CCL4L1, CCL5, CCNA2, CCNB1, CCNB2, CCND1, CCND2, CCNE2, CCNF, CCNG2, CCNI, CCNL1, CCP110, CCR1, CCR6, CCR7, CCRL2, CCSAP, CCT2, CCT3, CCT4, CCT6A, CCT8, CD14, CD163, CD1C, CD300E, CD300LF, CD36, CD37, CD4, CD40, CD44, CD48, CD52, CD53, CD55, CD58, CD59, CD63, CD68, CD69, CD74, CD80, CD81, CD83, CD84, CD86, CD9, CD93, CD99, CDA, CDC123, CDC20, CDC42SE2, CDCA2, CDCA3, CDCA5, CDCA7, CDCA7L, CDCA8, CDCP1, CDK1, CDK2AP1, CDK4, CDK6, CDKN1A, CDKN2C, CDKN3, CDT1, CEBPB, CEBPG, CELF2, CENPA, CENPE, CENPF, CENPH, CENPK, CENPL, CENPM, CENPN, CENPQ, CENPU, CENPW, CEP295, CEP350, CEP55, CEP57, CERS6, CFAP97, CFD, CFL1, CFLAR, CFP, CHAF1A, CHCHD10, CHD1, CHD3, CHD4, CHD6, CHD9, CHEK1, CHML, CHMP1B, CHSY1, CIAO2A, CIB1, CIITA, CIP2A, CISD2, CITED2, CKAP2, CKAP4, CKAP5, CKLF, CKS1B, CLEC10A, CLEC12A, CLEC2D, CLEC4E, CLEC5A, CLIC2, CLNS1A, CLSPN, CLTA, CLTC, CMC2, CMSS1, CMTM6, CNN2, CNOT1, CNOT7, COLGALT1, COMMD7, COPB1, COPRS, COPS3, COQ2, CORO1A, CORO1C, COTL1, COX17, COX5A, COX6C, COX7A2, COX7B, COX7C, COX8A, COXFA4, COXFA4L3, CPD, CPED1, CPM, CPNE3, CPVL, CREB3L2, CREB5, CREBL2, CREG1, CREM, CRIP1, CRTAP, CS, CSE1L, CSF1R, CSF2RA, CSF3R, CSGALNACT2, CSK, CSRNP1, CST3, CST7, CSTA, CSTB, CTCF, CTSA, CTSB, CTSC, CTSD, CTSH, CTSL, CTSS, CTSZ, CTTNBP2NL, CUL1, CWC15, CXCL1, CXCL10, CXCL16, CXCL2, CXCL3, CXCL5, CXCL8, CXCL9, CXCR4, CYB5B, CYBA, CYBB, CYFIP1, CYP20A1, CYP2S1, CYP51A1, CYRIA, CYTH4, CYTIP, DAB2, DAPK1, DAPP1, DARS1, DAZAP2, DBF4, DBI, DBNL, DCK, DCTD, DCTPP1, DCXR, DDIT4, DDT, DDX17, DDX18, DDX21, DDX24, DDX39A, DDX3X, DDX46, DDX5, DDX6, DDX60, DDX60L, DECR1, DEK, DENND1B, DENND5A, DHCR24, DHFR, DHX36, DIAPH3, DICER1, DLGAP4, DLGAP5, DMXL2, DNA2, DNAJA1, DNAJB1, DNAJC8, DNAJC9, DNASE2, DNM1L, DNMT1, DNPH1, DOCK4, DOK2, DOK3, DPP7, DPYD, DPYSL2, DRAM1, DRAP1, DSE, DST, DTL, DTYMK, DUSP1, DUSP2, DUSP4, DUSP5, DUSP6, DUT, DYNC1H1, DYNC1I2, DYNC1LI1, E2F7, E2F8, EAF1, EBNA1BP2, EBP, ECHS1, EDEM1, EED, EEF1A1, EEF1B2, EEF1G, EFTUD2, EGR1, EGR3, EHD1, EIF1, EIF1AX, EIF2AK2, EIF2S1, EIF2S2, EIF3A, EIF3E, EIF3J, EIF3K, EIF3L, EIF3M, EIF4A3, EIF5A, EIF5B, EIF6, ELK3, ELL2, ELOB, ELOVL1, EMILIN2, EMP3, ENG, ENO1, ENPP2, ENSA, ENTPD1, EPB41L2, EPB41L3, EPRS1, EPSTI1, ERBIN, EREG, ERH, ERICH1, ERLEC1, ERO1A, ERP29, ESCO2, ETS2, ETV3, ETV5, EXOSC8, EXOSC9, EZH2, F11R, F13A1, FABP5, FADS1, FADS2, FAM110A, FAM111A, FAM111B, FAM162A, FAM89B, FANCD2, FANCI, FAU, FBL, FBP1, FBXO5, FBXO7, FCAR, FCER1G, FCGBP, FCGR1A, FCGR2A, FCGR2B, FCGR3A, FCGRT, FCHO2, FCHSD2, FCN1, FDFT1, FDPS, FEN1, FES, FGD4, FGL2, FGR, FIBP, FILIP1L, FKBP1A, FKBP2, FKBP3, FKBP5, FLNA, FLT1, FMNL2, FN1, FNBP1, FNDC3A, FNDC3B, FNIP2, FOLR2, FOS, FOSB, FOSL2, FOXM1, FOXO3, FOXP1, FPR1, FPR2, FPR3, FRMD4B, FSAF1, FSCN1, FTH1, FTL, FUCA1, FUCA2, FUT8, FXYD5, FYB1, FYTTD1, G0S2, G3BP1, G3BP2, GAA, GABARAPL1, GABARAPL2, GADD45A, GADD45B, GAL3ST4, GALM, GANAB, GAPDH, GART, GASK1B, GATAD1, GBP1, GBP2, GBP4, GBP5, GCA, GCH1, GCNT1, GDI2, GGA2, GGCT, GGH, GGTA1, GHITM, GIMAP1, GIMAP4, GIMAP7, GINS1, GK, GLA, GLIPR2, GLO1, GLRX, GLRX5, GLS, GLUD1, GLUL, GM2A, GMFG, GMNN, GNA15, GNAI2, GNAO1, GNAS, GNB4, GNG2, GNG5, GNLY, GNPDA1, GNPNAT1, GNPTAB, GNS, GOLIM4, GOLT1B, GPAA1, GPAT4, GPBP1, GPCPD1, GPI, GPN3, GPNMB, GPR137B, GPR183, GPR34, GPR65, GPR84, GPX1, GPX4, GRB2, GRK3, GRN, GRSF1, GSN, GSTK1, GSTO1, GSTP1, GTSE1, GUK1, GUSB, GZMA, H1-2, H1-3, H2AC17, H2AX, H2AZ1, H2AZ2, H3-3B, H4C3, HACD3, HADH, HADHA, HAMP, HAT1, HAUS1, HAUS4, HBEGF, HCAR2, HCAR3, HCK, HCST, HDAC2, HDGF, HELLS, HERC5, HERPUD1, HES1, HEXA, HEXB, HIF1A, HIKESHI, HILPDA, HINT1, HINT2, HIRIP3, HIVEP1, HJURP, HK2, HLA-A, HLA-C, HLA-DMA, HLA-DMB, HLA-DOA, HLA-DPA1, HLA-DPB1, HLA-DQA1, HLA-DQA2, HLA-DQB1, HLA-DRA, HLA-DRB1, HLA-DRB5, HLA-E, HMGA1, HMGB1, HMGB2, HMGB3, HMGCS1, HMGN1, HMGN2, HMGN3, HMMR, HMOX1, HNMT, HNRNPA1, HNRNPA2B1, HNRNPA3, HNRNPAB, HNRNPD, HNRNPF, HNRNPH1, HNRNPK, HNRNPLL, HNRNPM, HNRNPR, HNRNPUL1, HP1BP3, HPRT1, HPS5, HPSE, HS3ST1, HS3ST3B1, HSBP1, HSD17B11, HSP90AA1, HSP90B1, HSPA1A, HSPA1B, HSPA8, HSPB1, HSPD1, HSPE1, HSPH1, IARS2, ICAM1, ID2, IDH1, IDH2, IDI1, IDO1, IER2, IER3, IFI16, IFI27, IFI30, IFI35, IFI44, IFI44L, IFI6, IFIH1, IFIT3, IFITM1, IFITM2, IFITM3, IFNAR1, IFT25, IGFBP7, IGFLR1, IGSF6, IK, IKBIP, IKZF1, IL10, IL10RB, IL18, IL18BP, IL1A, IL1B, IL1RAP, IL1RN, IL21R, IL2RG, IL32, IL4I1, IL6, IL7R, ILF2, ILF3, IMMT, IMPDH2, INHBA, IPO7, IQGAP2, IQGAP3, IRAK1, IRAK3, IRF1, IRF2BP2, IRF4, IRF7, IRF8, IRS2, ISCU, ISG15, ISG20, ITGA4, ITGA5, ITGAM, ITGAV, ITGB1, ITGB2, ITGB3BP, ITGB7, ITM2B, ITSN2, IVNS1ABP, JAK2, JAK3, JAML, JARID2, JMJD1C, JPT1, JUN, JUNB, JUND, KCNK6, KCTD12, KDM2B, KDM6B, KDSR, KHDRBS1, KHSRP, KIF11, KIF14, KIF15, KIF20B, KIF22, KIF23, KIF2A, KIF2C, KIF4A, KIFC1, KIFC3, KLF10, KLF2, KLF4, KLF6, KMO, KMT2A, KNL1, KPNA2, KPNB1, KRTCAP2, KTN1, KYNU, LAG3, LAIR1, LAMP1, LAMP2, LAMP3, LAMTOR2, LAMTOR4, LAP3, LAPTM4A, LAPTM5, LARP4, LARS1, LBR, LCN2, LCP1, LCP2, LDHA, LDHB, LDLR, LDLRAD4, LEPROT, LGALS1, LGALS2, LGALS3, LGALS3BP, LGALS9, LGMN, LHFPL2, LIG1, LILRA2, LILRA5, LILRB1, LILRB2, LILRB3, LILRB4, LIMA1, LIMD2, LIMS1, LIPA, LITAF, LLPH, LMAN1, LMNA, LMNB1, LMNB2, LMO4, LPAR6, LPCAT1, LPCAT2, LRP1, LRPAP1, LRRC25, LRRFIP1, LSM2, LSM3, LSM4, LSM5, LSM7, LSM8, LSP1, LST1, LTB, LUC7L3, LY6E, LY75, LY86, LY96, LYN, LYPLA1, LYST, LYZ, MACC1, MAD2L1, MAF, MAFB, MAFF, MAGOH, MALT1, MAN2A1, MAN2B1, MANF, MAP1LC3B, MAP3K13, MAP3K14, MAP3K20, MAP3K8, MAP4, MAP4K4, MARCKS, MARCKSL1, MARCO, MAT2A, MAZ, MBD2, MBOAT7, MBP, MCEMP1, MCL1, MCM10, MCM3, MCM4, MCM5, MCM6, MCM7, MCMBP, MCOLN1, MCOLN2, MCTS1, MCUR1, MDH1, MDM2, MEF2A, MEF2C, MEFV, MELK, MESD, METAP2, METRNL, METTL9, MFAP1, MFSD1, MGAT1, MGAT4A, MGST2, MGST3, MICOS10, MIDN, MIF, MIS18BP1, MKI67, MLEC, MMP12, MMP14, MMP19, MMP9, MNDA, MPC2, MPEG1, MPP1, MRC1, MREG, MRPL1, MRPL12, MRPL17, MRPL20, MRPL23, MRPL34, MRPL37, MRPL47, MRPL51, MRPL52, MRPL57, MRPS10, MRPS12, MRPS14, MRPS16, MRPS18C, MRPS23, MRPS28, MRPS31, MRPS34, MRTO4, MS4A4A, MS4A6A, MS4A7, MSH6, MSMO1, MSR1, MT-ATP6, MT-ATP8, MT-CO1, MT-CO2, MT-CO3, MT-CYB, MT-ND1, MT-ND2, MT-ND3, MT-ND4, MT-ND5, MT-ND6, MT1F, MT1X, MT2A, MTAP, MTCH2, MTDH, MTF1, MTFP1, MTHFD1, MTHFD2, MTHFR, MTLN, MX1, MX2, MXD1, MXI1, MYADM, MYBL2, MYCBP2, MYD88, MYDGF, MYL12A, MYO1F, MYO1G, MYO5A, MZT1, MZT2A, MZT2B, N4BP2L2, NAA25, NAA38, NAAA, NABP1, NAGK, NAIP, NAMPT, NAP1L1, NAP1L4, NARS1, NASP, NAV1, NCAPD2, NCAPD3, NCAPG, NCAPG2, NCAPH, NCF2, NCF4, NCOA7, NDC80, NDE1, NDRG1, NDRG2, NDUFA11, NDUFA6, NDUFB1, NDUFB10, NDUFB2, NDUFC1, NDUFC2, NDUFS2, NDUFS6, NDUFS8, NDUFV2, NDUFV3, NEDD8, NEK2, NEMF, NENF, NET1, NFAT5, NFATC2, NFIL3, NFKB1, NFKBIA, NHP2, NIBAN1, NIBAN2, NIFK, NINJ1, NIT2, NKG7, NLRP3, NME1, NMI, NMT1, NOL8, NONO, NOP10, NOP56, NOP58, NOPCHAP1, NPAT, NPC2, NPL, NPM1, NR4A1, NR4A2, NR4A3, NRARP, NRG1, NRP1, NRP2, NSD2, NT5DC2, NTAN1, NUB1, NUCB1, NUCB2, NUCKS1, NUCLEOLIN, NUDC, NUDT1, NUDT5, NUF2, NUMB, NUP107, NUP210, NUP214, NUP37, NUP50, NUSAP1, NUTF2, OAS1, OAS2, OAS3, OFD1, OLFML2B, OLFML3, OLR1, OPTN, ORAI1, ORC6, OSBPL8, OSM, OSTF1, OTUD1, OTULINL, P2RY13, P2RY14, P2RY6, P4HA1, P4HB, PA2G4, PABPC1, PAG1, PAICS, PAK1, PALD1, PAPSS2, PARK7, PARP1, PARP14, PARP2, PARP4, PARP9, PARPBP, PBRM1, PCBP2, PCLAF, PCM1, PCMT1, PCNA, PDAP1, PDCD5, PDCL3, PDE4A, PDE4B, PDIA3, PDIA6, PDXK, PEA15, PEBP1, PECAM1, PELI1, PEX11B, PFDN2, PFDN5, PFKFB3, PFKL, PFN1, PGAM1, PGD, PGK1, PGP, PHACTR2, PHACTR4, PHB1, PHF19, PHF6, PHLDA1, PHPT1, PHTF2, PI4KA, PID1, PIGK, PIH1D1, PIK3AP1, PIKFYVE, PILRA, PIM1, PIM3, PKIB, PKM, PLA2G7, PLAAT4, PLAC8, PLAU, PLAUR, PLBD1, PLD3, PLEKHO1, PLIN2, PLK1, PLP2, PLSCR1, PLTP, PLXDC2, PMAIP1, PMF1, PMP22, PNISR, PNKD, PNN, PNP, PNPLA8, PNRC1, POGLUT3, POLD3, POLQ, POLR1F, POLR2K, POLR2L, POMP, POP4, POP5, POR, PPA1, PPA2, PPHLN1, PPIA, PPIB, PPIF, PPIG, PPIH, PPM1G, PPM1K, PPP1CA, PPP1CB, PPP1R14A, PPP1R14B, PPP1R15A, PPP1R15B, PPP2CA, PPT1, PRC1, PRCP, PRDX1, PRDX3, PRDX4, PRDX5, PRDX6, PRELID1, PRIM1, PRKCB, PRKDC, PRMT2, PRNP, PRP4K, PRPF38B, PRPF40A, PRPF8, PRPS2, PRR11, PRR14L, PRRC2C, PSAP, PSIP1, PSMA1, PSMA2, PSMA3, PSMA4, PSMA5, PSMA7, PSMB1, PSMB10, PSMB2, PSMB3, PSMB8, PSMB9, PSMC1, PSMC2, PSMC3, PSMC6, PSMD1, PSMD14, PSMD2, PSMD7, PSMD8, PSME1, PSME2, PSMG2, PSTPIP2, PTAFR, PTBP3, PTGER4, PTGES3, PTGS2, PTMA, PTMS, PTP4A2, PTPN1, PTPN12, PTPN22, PTPRC, PTPRE, PTTG1, PWP1, PXDC1, PYCARD, QKI, QSER1, QSOX1, RAB11FIP1, RAB13, RAB14, RAB20, RAB29, RAB8A, RAB8B, RAB9A, RABGEF1, RABGGTB, RAC1, RAC2, RACGAP1, RACK1, RAD21, RAD50, RAD51, RAD51AP1, RALA, RALBP1, RALGDS, RALY, RAN, RANBP1, RAP1GDS1, RAP2A, RAP2B, RAPGEF1, RARA, RASSF2, RASSF5, RB1, RBBP4, RBBP7, RBBP8, RBM17, RBM25, RBM3, RBMS1, RBMX, RBPJ, RBX1, RCC2, RECQL, REEP4, REL, REPIN1, RER1, RETN, REX1BD, RFC1, RFC3, RFC4, RFTN1, RFWD3, RGCC, RGL1, RGS1, RGS10, RGS2, RHEB, RHOA, RHOB, RHOBTB3, RHOC, RHOF, RHOU, RIF1, RILPL2, RIN2, RIPOR2, RIT1, RMI1, RNASE1, RNASE2, RNASE6, RNASEH2A, RNASET2, RNF13, RNF130, RNF144B, RNF149, RNF19B, RNF213, RNPS1, RPA1, RPA2, RPA3, RPAP3, RPL10, RPL10A, RPL11, RPL12, RPL13, RPL13A, RPL14, RPL15, RPL17, RPL18, RPL18A, RPL19, RPL22, RPL23, RPL23A, RPL24, RPL26, RPL27, RPL27A, RPL28, RPL29, RPL3, RPL30, RPL31, RPL32, RPL34, RPL35, RPL35A, RPL36, RPL36A, RPL37, RPL37A, RPL39, RPL4, RPL41, RPL5, RPL6, RPL7, RPL7A, RPL8, RPL9, RPLP0, RPLP1, RPLP2, RPN2, RPS10, RPS11, RPS12, RPS13, RPS14, RPS15, RPS15A, RPS16, RPS17, RPS18, RPS19, RPS2, RPS21, RPS23, RPS24, RPS25, RPS26, RPS27, RPS27A, RPS27L, RPS29, RPS3, RPS3A, RPS4X, RPS5, RPS6, RPS7, RPS8, RPSA, RRAS, RRM1, RRM2, RRP36, RSBN1L, RSL24D1, RSRC2, RTCB, RTN3, RTRAF, RUFY3, RUNX1, RUNX3, RWDD1, RXRA, RYBP, S100A10, S100A11, S100A12, S100A4, S100A6, S100A8, S100A9, S100B, SAA1, SAE1, SAMD9L, SAMHD1, SAMSN1, SASS6, SAT1, SATB1, SBNO2, SCAF11, SCARB2, SCD, SCIMP, SCML1, SCO2, SCOC, SCP2, SCPEP1, SDAD1, SDC2, SDC3, SDCBP, SDF2L1, SDS, SEC61B, SEC61G, SEC63, SECTM1, SELENOK, SELL, SEMA6B, SERBP1, SERINC1, SERP1, SERPINA1, SERPINB1, SERPINB9, SERPINF1, SERPING1, SET, SF3A3, SF3B2, SFMBT2, SFT2D1, SGO1, SGO2, SGPL1, SH3BGRL3, SH3BP5, SHCBP1, SHTN1, SIAH2, SIGLEC1, SIK1, SINHCAF, SIRAL2, SIRPA, SIVA1, SKA1, SKA2, SKA3, SKIL, SLAMF7, SLAMF8, SLAMF9, SLBP, SLC11A1, SLC15A3, SLC16A10, SLC16A3, SLC1A5, SLC25A3, SLC25A37, SLC25A5, SLC25A6, SLC2A1, SLC2A3, SLC31A1, SLC38A1, SLC39A8, SLC43A2, SLC43A3, SLC5A3, SLC7A11, SLC7A5, SLC7A7, SLCO2B1, SLF1, SLF2, SLIRP, SLPI, SMARCA5, SMARCC1, SMARCE1, SMC1A, SMC2, SMC3, SMC4, SMC5, SMCHD1, SMCO4, SMIM30, SMPDL3A, SMS, SNAI1, SNAPC1, SNRNP25, SNRNP40, SNRPA1, SNRPB, SNRPB2, SNRPC, SNRPD1, SNRPD2, SNRPD3, SNRPE, SNRPF, SNRPG, SNU13, SNW1, SNX10, SNX17, SNX3, SNX5, SNX6, SOCS1, SOCS3, SOD1, SOD2, SP110, SPAG5, SPATA13, SPATS2L, SPC25, SPCS2, SPDL1, SPHK1, SPIB, SPINT2, SPP1, SPPL2A, SPRED1, SQLE, SREK1, SRGN, SRP14, SRP19, SRP9, SRRM1, SRSF10, SRSF11, SRSF2, SRSF5, SRSF7, SSB, SSBP1, SSH2, SSR1, SSR3, SSRP1, ST3GAL5, STAB1, STARD4, STARD7, STAT1, STAT2, STAT3, STK17A, STK17B, STK4, STMN1, STOM, STX11, STXBP2, SUB1, SUCNR1, SUMO2, SUMO3, SUPT16H, SUZ12, SVIP, SYNCRIP, SYNGR2, SYNJ2BP, TACC1, TACC3, TADA3, TAF15, TAF1D, TAGAP, TAGLN2, TAMALIN, TAOK3, TAP1, TAP2, TBC1D4, TBC1D8, TBCA, TBXAS1, TCEA1, TCEAL3, TCEAL4, TCEAL8, TCEAL9, TCERG1, TCF4, TCIRG1, TCN2, TCTN3, TECR, TES, TET2, TFF3, TFRC, TGFBI, THBD, THBS1, THRAP3, TIFAB, TIGAR, TIMM10, TIMP1, TIMP2, TK1, TKT, TLN1, TLR10, TLR2, TLR4, TLR8, TMBIM4, TMED10, TMED2, TMED9, TMEM106C, TMEM109, TMEM123, TMEM131, TMEM14C, TMEM160, TMEM167A, TMEM176A, TMEM176B, TMEM245, TMEM258, TMEM35B, TMEM87A, TMEM97, TMPO, TMSB10, TMSB4X, TMT1A, TMX1, TNF, TNFAIP2, TNFAIP3, TNFAIP6, TNFAIP8, TNFRSF1B, TNFSF10, TNFSF12, TNFSF13B, TNIP1, TNIP3, TNPO1, TNS3, TOM1, TOMM34, TOMM5, TOMM6, TOP2A, TPD52, TPGS2, TPI1, TPM3, TPP1, TPT1, TPX2, TRADD, TRAF1, TRAFD1, TRAPPC5, TREM1, TREM2, TRIB1, TRIM22, TRIM25, TRIM59, TROAP, TRPS1, TSPAN14, TSPAN33, TSPAN4, TSPO, TTC1, TTF1, TTF2, TTK, TTYH3, TUBA1A, TUBA1B, TUBA1C, TUBB, TUBB4B, TUBG1, TUFM, TXN, TXN2, TXNIP, TYMS, TYROBP, UBC, UBE2A, UBE2C, UBE2D1, UBE2L3, UBE2L6, UBE2N, UBE2S, UBE2T, UBE4A, UBXN4, UCHL5, UGCG, UGP2, UHRF1, UPF2, UPP1, UQCC2, UQCC5, UQCR10, UQCR11, UQCRC1, UQCRFS1, UQCRH, UQCRQ, USP1, USP12, USP14, USP22, USP3, USP34, USP48, UTRN, UVRAG, VAMP5, VAMP8, VASP, VCAN, VDAC1, VDAC2, VDAC3, VEGFA, VEGFB, VEZF1, VIM, VKORC1, VMA21, VMO1, VMP1, VOPP1, VPS13C, VPS29, VPS35, VRK1, VSIG4, VSIR, WARS1, WASF2, WDFY3, WDFY4, WDR33, WDR76, WEE1, WFDC2, WSB1, WTAP, XAF1, XBP1, XPO1, XRCC5, XRCC6, YBX1, YBX3, YEATS4, YPEL5, YTHDF2, YWHAB, YWHAE, YWHAH, YWHAQ, YWHAZ, ZBTB10, ZC3H13, ZCRB1, ZDHHC12, ZDHHC18, ZDHHC20, ZEB1, ZEB2, ZFAND5, ZFP36, ZFP36L1, ZFP36L2, ZFP91, ZFYVE16, ZMYND8, ZNF106, ZNF292, ZNF331, ZNF33A, ZNF366, ZNF395, ZRANB2, ZSWIM6, ZWINT
